Paper: PMC5869706
Source: Rummagene, which extracts columns of genes from supplementary tables. Genes are given as human symbols even where the study used another organism, and not in the table's order.

Column: v1.xml-Table_1-Gene1
Genes (30): ADAM9, AGT, AHNAK, BMP1, C1R, C1S, CD109, CLSTN1, CLU, CTSB, CTSD, FBLN1, FBN1, FN1, FSTL1, GOLM1, GRN, IGFBP4, LGALS1, LGALS3BP, LOXL3, LRP1, NAGLU, NID2, PSAP, SERPINE1, STC2, THBS1, TIMP1, TINAGL1

Column: v1.xml-Table_2-Gene1
Genes (9): AGT, C1R, C1S, CLU, FBLN1, FN1, LGALS3BP, LRP1, THBS1
